Gene lists read by software from the paper's tables and supplementary files (Rummagene). Names were converted to human gene symbols, whatever the organism studied; row order is not kept.

Genes (7): CUL1, CUL3, CUL4A, CUL4B, CUL5, CUL7, CUL9
Column: v1.xml-Table_1-Scaffold_type

Genes (7): KBTBD2, KCTD10, KLHL2, KLHL20, KLHL3, KLHL6, SPOP
Column: v1.xml-Table_2-Adaptor

Genes (27): BCL6B, KBTBD2, KBTBD6, KBTBD7, KBTBD8, KCTD10, KCTD13, KCTD17, KCTD2, KCTD21, KCTD6, KLHL12, KLHL13, KLHL15, KLHL18, KLHL2, KLHL20, KLHL21, KLHL22, KLHL25, KLHL3, KLHL42, KLHL6, KLHL8, KLHL9, SPOP, ZBTB16
Column: v1.xml-Table_3-Adaptor

Genes (50): ACLY, AR, BMI1, BRD2, BRD3, BRD4, BRMS1, CDC20, DAPK1, DAXX, DDIT3, DEK, DUSP7, ERG, HDAC1, HDAC6, INF2, LAMTOR5, LRRC41, MAP1B, MAP1S, MCM3, MSI2, MYBPC3, NCOA3, NOLC1, PALB2, PDCD4, PDX1, PGAM5, PIK3C3, PLK1, PML, PTEN, PTPA, RAPSN, RBBP8, RBPJ, SENP7, SETD2, SIRT2, SLC12A3, TBCB, TCOF1, TIAM1, TRIM24, ULK1, WNK1, WNK3, WNK4
Column: v1.xml-Table_3-Substrate

Genes (15): GAN, KBTBD6, KCTD10, KCTD11, KCTD13, KCTD21, KCTD6, KLHL13, KLHL15, KLHL2, KLHL25, KLHL3, KLHL6, KLHL9, LZTR1
Column: v1.xml-Table_4-Adaptor

Genes (6): KBTBD2, KLHL18, KLHL20, KLHL21, KLHL22, KLHL42
Column: v1.xml-Table_5-Adaptor

Paper: PMC7076836
